Paper: PMC8222401
Gene lists read by software from the paper's tables and supplementary files (Rummagene). Names were converted to human gene symbols, whatever the organism studied; row order is not kept.

Column: 41467_2021_24078_MOESM7_ESM.xlsx-COVseq_PE300_AOS-29-Unnamed_18
Caption: 10\documentclass[12pt]{minimal} \usepackage{amsmath} \usepackage{wasysym} \usepackage{amsfonts} \usepackage{amssymb} \usepackage{amsbsy} \usepackage{mathrsfs} \usepackage{upgreek} \setlength{\oddsidemargin}{-69pt} \begin{document}$$\times$$\end{document}× was highly correlated (PCC: 0.9**5**)  Supplementary Data 5
Genes (15): GLS, FLVCR2, AGT, GLYAT, SFXN1, GGT1, ITGA2B, CAT, AGA, MPG, GAA, CGA, GCA, TAT, ATM
